Paper: PMC8394053
Source: Rummagene, which extracts columns of genes from supplementary tables. Genes are given as human symbols even where the study used another organism, and not in the table's order.

Column: cancers-13-04111.nxml--Unnamed_0
Caption: alginate compared to 2D cell growth (padj < 0.01, log2FC > 2 or <−1.5; **Table 2**)  Most significantly differentially regulated genes in Mel Im cells cultured in 3D alginate (“upregulated”) compared to 2D (“downregulated”)4.5MYOFCASC15PCDH7CDH2MATN2ZEB2-AS1NOV/CCN3ITM2ATNCITKPMP2FLRT2
Genes (10): MYORG, SERINC2, MPPED2, CAMK2N1, KLF2, GRAMD1B, SPRR2D, PLB1, SEMA3F, EGR1

Column: cancers-13-04111.nxml--Log2FC
Genes (9): ITM2A, CDH2, ITK, PCDH7, MYOF, PMP2, TNC, MATN2, FLRT2
